Paper: PMC10183162
Gene lists read by software from the paper's tables and supplementary files (Rummagene). Names were converted to human gene symbols, whatever the organism studied; row order is not kept.

Column: peerj-11-15075-s001.xlsx-supplymental_table_1-Unnamed_2
Caption: the Human Salivary Proteome Wiki data. 60 proteins were identified as 1 ≤ peptides (**Table S1**)  List of salivary proteins identified by iTRAQ analysis in pre- and post-half marathonThe peptide shows unique peptide number in analyses samples. *The subcellular location and tissue specificity shows the localization of detected proteins. Data were from the Human Protein Atlas. n.d; no data. **The mRNA was described as to specifically expressed in any of the salivary glands. The sites of adult salivary glands that were more than twice as active as fetal salivary glands with P < 0.05 were shown. ms; submandibular gland, PAR; parotid gland, SL; sublingual gland. The data of mRNA localization were from (Saitou et al., 2020). ***The whole saliva indicates whether the detected protein is contained in the salivary proteins of the Human Salivary Protein Wiki (https://salivaryproteome.nidcr.nih.gov/). Y; contain in saliva, -; no existence  Click here for additional data file
Genes (46): TSHZ3 IGL PIP DMBT1 ECPAS TTN PRSS1 PNLIPRP3 SAFB CNTN1 DPPA3 IGK CIZ1 CHSY1 GTPBP10 FAHD2A SLC35B1 MIA3 ADH7 ADGRL3 PCDH12 KLK1 LGALS3BP EML4 JCHAIN DDX25 TMPRSS13 PANK4 CST4 GCAT CHD6 ARHGEF10L BLTP1 TLE1 CNNM4 ALMS1 C1QTNF9B DYNC1H1 HLA-A AMY1A SEC16B PIGR MUC5B AZGP1 CEP170B NBEA
